Paper: PMC12688097
Source: Rummagene, which extracts columns of genes from supplementary tables. Genes are given as human symbols even where the study used another organism, and not in the table's order.

Column: pcbi.1013766.s001.pdf-1-Host_gene_1
Genes (16): PANK3, R3HDM1, DNM2, HOXC6, SLIT2, MYH7B, DNM1, HOXB3, TRIM13, TRPM3, PANK2, PTPRN, CTDSP1, COPZ2, SREBF1, CTDSPL

Column: pcbi.1013766.s001.pdf-1-Host_gene_2
Genes (16): TRPM1, COPZ1, SREBF2, DNM3, ARPP21, HOXB7, CTDSPL, CTDSP2, PTPRN2, SLIT3, DNM1, HOXD3, PANK2, MYH6, MYH7, PANK1

Column: pcbi.1013766.s001.pdf-2-Host_gene_1
Genes (7): MYH7B, HOXB3, PDE4D, MYH7, GABRA3, CALCR, HUWE1

Column: pcbi.1013766.s001.pdf-2-Host_gene_2
Genes (12): PDE2A, TMF1, HOXC6, GABRE, GIPR, MYO5C, HOXC5, MYO1E, WWP2, HOXC4, HOXB7, MYH6

Column: pcbi.1013766.s001.pdf-3-Host_gene_1
Genes (13): MYO5C, HOXD3, SLIT2, JAK1, HOXC6, LINGO2, TMF1, GULP1, EDA, HOXC5, HOXC4, MYO1E, FBXL18

Column: pcbi.1013766.s001.pdf-3-Host_gene_2
Genes (13): NOS1AP, HOXB7, MYO1E, SLIT3, PTK2, LINGO2, MYH6, COL27A1, FBXL7, HOXC4, HOXC6, TMF1, HOXC5
